Paper: PMC13501090
Gene lists read by software from the paper's tables and supplementary files (Rummagene). Names were converted to human gene symbols, whatever the organism studied; row order is not kept.

Column: SMO2-9999-0-s001.docx-6-Table_4_Bond_Lengths_for_Npy; SMO2-9999-0-s001.docx-8-Table_6_Torsion_Angles_for_Npy_2
Genes (12): BBS9, C12orf57, C2, C3, C4A, C5, C6, C7, C9, PLAC8, SUPT20H, TBL1XR1

Column: SMO2-9999-0-s001.docx-7-Table_5_Bond_Angles_for_Npy
Genes (11): BBS9, C2, C3, C4A, C5, C6, C7, C9, PLAC8, SUPT20H, TBL1XR1
